Gene lists read by software from the paper's tables and supplementary files (Rummagene). Names were converted to human gene symbols, whatever the organism studied; row order is not kept.

Genes (946): ABCA1 ABCC3 ABCD2 ACAA1 ACOT8 ACOT9 ACSL4 ACTR10 ADAM9 ADD1 ADGRE5 ADI1 ADIPOR1 ADM2 AFAP1 AFDN AGGF1 AGPAT3 AGRN AHCYL1 AHNAK2 AIG1 AK9 AKAP10 AKAP17A AKIRIN1 ALDH6A1 ANKRD10 ANKRD11 ANKRD40 ANKRD46 ANKZF1 ANO6 ANTXR2 ANXA1 ANXA11 AP2M1 AP3D1 AP5Z1 APLP2 APMAP APPL2 AQP1 AQR AREL1 ARHGAP5 ARHGEF17 ARHGEF37 ARID3A ARID3B ARID4A ARID4B ARL1 ARL16 ARL5A ARL6IP5 ARPC3 ARSB ASAP1 ASH1L ASNS ATF3 ATF6 ATG101 ATG2B ATG9A ATOSA ATP10D ATP13A3 ATP6AP2 ATP6V0E1 ATP6V1D ATPAF2 ATRN ATRX ATXN1 ATXN7L3 ATXN7L3B AVL9 AZI2 B3GAT3 B9D2 BACE1 BACH1 BAIAP2 BASP1 BAZ2A BAZ2B BBC3 BCAT1 BIN1 BMAL1 BMAL2 BMP1 BMPR2 BNIP3L BRAF BRI3 BRK1 BSG BTG1 C11orf58 C1QTNF6 C6orf120 C6orf62 C8orf33 CAB39L CACFD1 CACUL1 CALB2 CALCOCO1 CALD1 CALR CALU CAP2 CAPN5 CAPRIN2 CARS1 CASP3 CBS CBX1 CBX4 CBX7 CCDC102A CCDC28A CCDC50 CCDC90B CCDC9B CCM2 CCNG2 CCNJL CD164 CD63 CD83 CDC14B CDC37L1 CDK2AP2 CDK6 CDKN1B CDKN2B CDYL CENATAC CEP19 CERK CES2 CFAP57 CFDP1 CHAC1 CHD2 CHD7 CHD9 CHFR CHMP3 CHMP4B CHPF2 CHRNB1 CHST3 CIRBP CIRSR CKAP4 CLBA1 CLCN3 CLIP4 CLPTM1L CLTA CLU CMTM3 CNOT12 CNOT2 CNOT4 COA5 COG2 COIL COL18A1 COL6A1 COL6A2 COPS7A COQ5 CORO1B CORO2B COTL1 COX7C CPEB4 CPOX CREB3L1 CREBRF CSPP1 CSRNP1 CST3 CTBP1 CTBP2 CTR9 CTSA CTSB CTSF CTSO CUBN CUEDC1 CUTA CUX1 CXXC1 CXXC5 CYB5A CYB5R1 CYBRD1 CYLD DAPK3 DCAF10 DCAF11 DCAF5 DDIT3 DDIT4 DDX42 DDX6 DENND5B DEPP1 DGCR2 DGLUCY DHRS2 DKK3 DLG1 DNAAF9 DNAH1 DNAI4 DNAJB11 DNAJB2 DNAJB4 DNAJB5 DNAJC10 DNAJC21 DOLK DOT1L DPM1 DPY19L3 DPY19L4 DRC9 DST DUSP16 DUSP22 DUSP5 DYNC2LI1 DYNLL2 DYRK1B EDEM3 EEA1 EFCAB14 EFR3A EGFR EGLN1 EGR1 EID1 EIF2D EIF4E2 EIF4EBP2 EIF4G3 ELL2 EML4 ENAH ENTPD4 ENTPD7 EOGT EPB41 EPB41L1 EPN1 ERAP1 ERC1 ERCC1 ERGIC2 ERGIC3 ERLIN2 ERP44 EVI5L EXOC3 F2R F8 FAM114A1 FAM117A FAM13B FAM168A FAM199X FAM217B FAM3A FAM3C FAM53C FBH1 FBN1 FBXO9 FBXW7 FGF1 FKBP15 FKBP2 FLNC FMNL3 FNDC3B FOS FOSB FOXN3 FRS2 FTL FUCA1 FUNDC2 FXYD5 FZD2 GALE GALNS GALNT11 GALNT2 GALNT7 GBF1 GBP3 GCC2 GCNT2 GDE1 GDF11 GFM2 GGCX GHDC GID4 GINM1 GLB1 GLB1L GLB1L2 GNS GOLGA2 GOLGA3 GOLGA4 GOLGA5 GOLGA7 GOLGB1 GOLIM4 GON7 GPATCH4 GPCPD1 GPR176 GPT2 GPX4 GRINA GRN GSE1 GSTZ1 GTF2E2 GTF3C4 GTPBP2 GUK1 H1-2 H2AC6 H2AJ H2BC12 H2BC5 H4C8 HABP4 HBP1 HCFC1R1 HDAC5 HDLBP HELZ2 HERPUD1 HEY1 HIVEP2 HLA-A HLA-B HLA-C HMBOX1 HOXC8 HPS1 HSP90B1 HSPA1A HSPA1B HSPA5 HSPB1 HSPG2 HTRA1 HYOU1 ICAM3 IDH1 IER5L IFNGR1 IFT172 IFT46 IFT81 IGF1R IGF2BP3 IGF2R IL6ST ING4 INPP5K INSIG1 INTS3 IQCE ISG20L2 ITGA5 ITGAV ITGB5 ITM2B ITPKC ITSN1 JADE2 JAG1 JARID2 JDP2 JOSD1 JUNB JUND KANK2 KCNMA1 KDELR1 KDELR3 KDM2A KDM3A KDM4A KDM5B KDM6B KIAA0232 KIAA0319L KIAA0513 KIAA1671 KIF1C KIFC3 KLF4 KLF9 KLHL12 KLHL15 KLHL24 KLHL5 KMT2C KRCC1 KRT80 LAMC1 LAMP1 LAMTOR1 LAPTM4A LARP6 LASP1 LATS2 LDB1 LEMD2 LENG8 LGALS3BP LGMN LIMD2 LIMK1 LIN28B LMBR1L LMLN LOXL2 LPGAT1 LRIF1 LRP1 LRRC23 LRRC42 LRRC8A LSM14B LTAP1 LTBP2 LTBP3 LTV1 LUC7L3 LYPLA2 LYRM2 LZIC LZTFL1 MAFK MAGED2 MAN1A2 MAN2B1 MAN2B2 MANSC1 MAP1LC3A MAP1LC3B MAP2 MAP3K11 MAP3K2 MAPKAPK2 MARCHF8 MARF1 MBD2 MBD5 MBTD1 MBTPS2 MECP2 MED13L MED15 MED29 MED6 MEF2D MEGF8 MERTK METTL23 METTL4 MEX3C MFAP2 MFGE8 MGAT1 MGAT4B MIA3 MIB1 MIDN MIGA2 MIS12 MKKS MKNK2 MKRN1 MLLT1 MLYCD MMUT MRC2 MRS2 MSRB3 MST1 MTIF2 MTIF3 MTRF1L MUC15 MXD1 MXD4 MYDGF MYL9 MYO10 MYOM1 MYPN N4BP2L2 NAB1 NCEH1 NCKAP5L NCOA3 NCOA6 NCSTN NDUFB1 NDUFS4 NECTIN3 NEFH NEU1 NF2 NFAT5 NFE2L3 NFKBIE NFKBIL1 NHLRC3 NID1 NINJ1 NIPBL NKAP NOL4L NPC1 NPC2 NPEPPS NPHP3 NPTXR NR6A1 NRBP1 NRBP2 NREP NRIP3 NSD1 NSMCE2 NT5E NUDT14 NUDT16 NUMA1 OAF OARD1 OCRL OGA OPTN ORMDL3 OS9 OSBPL2 OSMR OSTC OSTM1 P3H1 P4HA2 PAG1 PAIP2 PAM PAN2 PANX1 PARD3 PARP6 PARP8 PBXIP1 PCED1A PCGF5 PCNT PCNX1 PCTP PCYOX1 PCYT2 PDAP1 PDCD4 PDCD6 PDGFB PDIA3 PDIA4 PDIA6 PDXDC1 PDZD8 PEBP1 PGPEP1 PHACTR2 PHF1 PHF20 PHF21A PHF23 PHTF1 PI4KB PIGS PIK3R3 PKP4 PLA2G4C PLAGL2 PLCD3 PLD3 PLEKHA8 PLEKHM2 PLOD1 PLPBP PLPP5 PLXNA1 PLXNB2 PLXND1 PNISR PNRC1 PNRC2 PODXL PODXL2 POFUT2 POLR2L POLR3GL PON2 PPA2 PPARA PPCS PPL PPP1R15A PPP1R18 PPP1R37 PPP2CA PPP2R5A PPP2R5C PPP3CB PRCP PRKACB PRKAR2A PRKCE PRNP PROS1 PRPF38A PRSS23 PSAP PSEN1 PTCH1 PTPRS PURB PXDC1 PXDN QPCTL RAB11FIP3 RAB11FIP5 RAB12 RAB13 RAB15 RAB1A RAB5A RABL6 RALB RALBP1 RAPGEF1 RAPGEF3 RARS2 RB1CC1 RBM15 RBM22 RC3H1 RCN1 RDH10 RDX RECK REEP5 REST RFLNB RFX5 RFX7 RGS3 RHOB RHOBTB3 RIC8A RICTOR RIPK1 RNF40 RNFT1 ROCK2 RPRD2 RRAGD RRAS RRBP1 RREB1 RSL24D1 RSPH3 SAMD4A SAR1B SAT2 SATB1 SCARA3 SCFD1 SDC3 SDC4 SDF4 SEC13 SEC23IP SEC24A SECISBP2 SELENOH SELENOM SEMA3C SENP5 SEPHS2 SEPTIN9 SERP1 SERPINE2 SERPINH1 SERTAD1 SERTAD2 SESN2 SETD3 SETD7 SEZ6L2 SF3B1 SFXN3 SGPL1 SH3D19 SH3TC2 SHC1 SIRPA SKA2 SKI SKIL SLC16A6 SLC17A5 SLC25A29 SLC2A13 SLC2A3 SLC2A4RG SLC30A9 SLC33A1 SLC35A5 SLC35B3 SLC35C1 SLC35D2 SLC35E2B SLC35F6 SLC39A7 SLC7A11 SLC9A1 SLC9D1 SLFN5 SLIT3 SMARCA2 SMIM14 SMIM19 SMIM20 SMURF1 SNAPC1 SNX6 SNX8 SORL1 SOX12 SPAG7 SPARC SPATA20 SPATS2 SPTY2D1 SRP14 SRPK2 SRPRA SRSF4 SSH2 SSR4 ST3GAL5 STEAP3 STK16 STK35 STK38 STK40 STX12 STX3 STX6 STXBP5 STYXL1 SUCO SYAP1 SYDE1 SYNE1 SYNJ1 SYNJ2BP SYNM SYNPO SYTL2 TAB3 TADA3 TAF1 TAF11 TASOR TBC1D2 TBC1D20 TCAIM TCTA TCTN1 TCTN3 TDRD9 TECPR1 TENT2 TES TET3 TGFB2 TGFBI TGIF1 TIMP2 TLK1 TM2D2 TM9SF2 TMBIM6 TMCO1 TMED10 TMED2 TMED4 TMED9 TMEM116 TMEM129 TMEM219 TMEM59 TNFRSF10D TNIK TNRC6A TNRC6B TNS2 TNS3 TNXB TOB1 TOM1L2 TP53INP1 TPCN1 TPM1 TPM2 TPRG1L TRAPPC14 TRAPPC3 TRAPPC6A TRIB3 TRIM38 TRIM8 TRIP11 TSC1 TSPAN3 TSPAN4 TSPAN6 TSPYL2 TTC3 TUBA4A TUFT1 TULP3 TVP23B U2SURP UBAC2 UBE2Q2 UBE3B UBFD1 UBN1 UBTD1 UFL1 UFM1 UGP2 UNC93B1 UPF3A USP28 USP32 USP33 USP40 UTP3 UTRN VAMP7 VDR VEGFA VLDLR VPS26B VPS39 VPS53 VRK3 WARS1 WFS1 WWC3 YIPF3 YPEL2 YPEL5 YWHAE YWHAG ZBTB1 ZBTB10 ZBTB34 ZBTB40 ZBTB43 ZBTB5 ZBTB7B ZC3H11A ZC3H6 ZCCHC14 ZCRB1 ZDBF2 ZEB2 ZFAND2A ZFHX3 ZFTRAF1 ZFYVE1 ZFYVE19 ZKSCAN1 ZKSCAN5 ZMAT3 ZMYM2 ZNF107 ZNF138 ZNF267 ZNF268 ZNF281 ZNF292 ZNF3 ZNF302 ZNF385A ZNF43 ZNF451 ZNF462 ZNF467 ZNF532 ZNF558 ZNF641 ZNF680 ZNF687 ZNF740 ZNF75D ZNF76 ZNF844 ZNF91 ZNF92 ZNFX1 ZNHIT1 ZSWIM4 ZZEF1
Column: supp_gad.303784.117_Supplemental_Table_S1_RNA-seq.xlsx-shH2AFV_Up_Genes-id
Caption: Supplemental Material

Genes (947): AATF ABCA1 ABCC3 ABCD2 ACAA1 ACOT8 ACOT9 ACSL4 ACTR10 ADAM9 ADD1 ADI1 ADIPOR1 ADM2 AFAP1 AFDN AGGF1 AGPAT3 AGRN AHCYL1 AHNAK2 AIG1 AK9 AKAP10 AKAP17A AKIRIN1 ALDH6A1 ANKRD10 ANKRD11 ANKRD40 ANKRD46 ANKZF1 ANO6 ANTXR2 ANXA1 ANXA11 AP2M1 AP3D1 AP5Z1 APLP2 APMAP APPL2 AQP1 AQR AREL1 ARHGAP5 ARHGEF17 ARHGEF37 ARID3A ARID3B ARID4A ARID4B ARL1 ARL16 ARL5A ARL6IP5 ARPC3 ARSB ASAP1 ASH1L ASNS ATF3 ATF6 ATG101 ATG2B ATG9A ATOSA ATP10D ATP13A3 ATP6AP2 ATP6V0E1 ATP6V1D ATPAF2 ATRN ATRX ATXN1 ATXN7L3 ATXN7L3B AVL9 AZI2 B3GAT3 B9D2 BACE1 BACH1 BAIAP2 BASP1 BAZ2A BAZ2B BBC3 BCAT1 BIN1 BMAL1 BMAL2 BMP1 BMPR2 BNIP3L BRAF BRI3 BRK1 BSG BTG1 C11orf58 C1QTNF6 C6orf120 C6orf62 C8orf33 CAB39L CACFD1 CACUL1 CALB2 CALCOCO1 CALD1 CALR CALU CAP2 CAPN5 CAPRIN2 CARS1 CASP3 CBS CBX1 CBX4 CBX7 CCDC102A CCDC28A CCDC50 CCDC90B CCDC9B CCM2 CCNG2 CCNJL CD164 CD63 CD83 CDC14B CDC37L1 CDK2AP2 CDK6 CDKN1B CDKN2B CDYL CENATAC CEP19 CERK CES2 CFAP57 CFDP1 CHAC1 CHD2 CHD7 CHD9 CHFR CHMP3 CHMP4B CHPF2 CHRNB1 CHST3 CIRBP CIRSR CKAP4 CLBA1 CLCN3 CLIP4 CLPTM1L CLTA CLU CMTM3 CNOT12 CNOT2 CNOT4 COA5 COG2 COIL COL18A1 COL6A1 COL6A2 COPS7A COQ5 CORO1B CORO2B COTL1 COX7C CPEB4 CPOX CREB3L1 CREBRF CSPP1 CSRNP1 CST3 CTBP1 CTBP2 CTR9 CTSA CTSB CTSF CTSO CUBN CUEDC1 CUTA CUX1 CXXC1 CXXC5 CYB5A CYB5R1 CYBRD1 CYLD DAPK3 DCAF10 DCAF11 DCAF5 DDIT3 DDIT4 DDX42 DDX6 DENND5B DEPP1 DGCR2 DGLUCY DHRS2 DKK3 DLG1 DNAAF9 DNAH1 DNAI4 DNAJB11 DNAJB2 DNAJB4 DNAJB5 DNAJC10 DNAJC21 DOLK DOT1L DPM1 DPY19L3 DPY19L4 DRC9 DST DUSP16 DUSP22 DUSP5 DYNC2LI1 DYNLL2 DYRK1B EDEM3 EEA1 EFCAB14 EFR3A EGFR EGLN1 EGR1 EID1 EIF2D EIF4E2 EIF4EBP2 EIF4G3 ELL2 EML4 ENAH ENTPD4 ENTPD7 EOGT EPB41 EPB41L1 EPN1 ERAP1 ERC1 ERCC1 ERGIC2 ERGIC3 ERLIN2 ERP44 EVI5L EXOC3 F2R F8 FAM114A1 FAM117A FAM13B FAM168A FAM199X FAM217B FAM3A FAM3C FAM53C FBH1 FBN1 FBXO9 FBXW7 FGF1 FKBP15 FKBP2 FLNC FMNL3 FNDC3B FOS FOSB FOXN3 FRS2 FTL FUCA1 FUNDC2 FXYD5 FZD2 GALE GALNS GALNT11 GALNT2 GALNT7 GBF1 GBP3 GCC2 GCNT2 GDE1 GDF11 GFM2 GGCX GHDC GID4 GINM1 GLB1 GLB1L GLB1L2 GNS GOLGA2 GOLGA3 GOLGA4 GOLGA5 GOLGA7 GOLGB1 GOLIM4 GON7 GPATCH4 GPCPD1 GPR176 GPT2 GPX4 GRINA GRN GSE1 GSTZ1 GTF2E2 GTF2I GTF3C4 GTPBP2 GUK1 H1-2 H2AC6 H2AJ H2BC12 H2BC5 H4C8 HABP4 HBP1 HCFC1R1 HDAC5 HDLBP HELZ2 HERPUD1 HEY1 HIVEP2 HLA-A HLA-B HLA-C HMBOX1 HOXC8 HPS1 HSP90B1 HSPA1A HSPA1B HSPA5 HSPB1 HSPG2 HTRA1 HYOU1 ICAM3 IDH1 IER5L IFNGR1 IFT172 IFT46 IFT81 IGF1R IGF2BP3 IGF2R IL6ST ING4 INPP5K INSIG1 INTS3 IQCE ISG20L2 ITGA5 ITGAV ITGB5 ITM2B ITPKC ITSN1 JADE2 JAG1 JARID2 JDP2 JOSD1 JUNB JUND KANK2 KCNMA1 KDELR1 KDELR3 KDM2A KDM3A KDM4A KDM5B KDM6B KIAA0232 KIAA0319L KIAA0513 KIAA1671 KIF1C KIFC3 KLF4 KLF9 KLHL12 KLHL15 KLHL24 KLHL5 KMT2C KRCC1 KRT80 LAMC1 LAMP1 LAMTOR1 LAPTM4A LARP6 LASP1 LATS2 LDB1 LEMD2 LENG8 LGALS3BP LGMN LIMD2 LIMK1 LIN28B LMBR1L LMLN LOXL2 LPGAT1 LRIF1 LRP1 LRRC23 LRRC42 LRRC8A LSM14B LTAP1 LTBP2 LTBP3 LTV1 LUC7L3 LYPLA2 LYRM2 LZIC LZTFL1 MAFK MAGED2 MAN1A2 MAN2B1 MAN2B2 MANSC1 MAP1LC3A MAP1LC3B MAP2 MAP3K11 MAP3K2 MAPKAPK2 MARF1 MBD2 MBD5 MBTD1 MBTPS2 MECP2 MED13L MED15 MED29 MED6 MEF2D MEGF8 MERTK METTL23 METTL4 MEX3C MFAP2 MFGE8 MGAT1 MGAT4B MIA3 MIB1 MIDN MIGA2 MIS12 MKKS MKNK2 MKRN1 MLLT1 MLYCD MMUT MRC2 MRS2 MSRB3 MST1 MTIF2 MTIF3 MTRF1L MUC15 MXD1 MXD4 MYDGF MYL9 MYO10 MYOM1 MYPN N4BP2L2 NAB1 NCEH1 NCKAP5L NCOA3 NCOA6 NCSTN NDUFB1 NDUFS4 NECTIN3 NEFH NEU1 NF2 NFAT5 NFE2L3 NFKBIE NFKBIL1 NHLRC3 NID1 NINJ1 NIPBL NKAP NOL4L NPC1 NPC2 NPEPPS NPHP3 NPTXR NR6A1 NRBP1 NRBP2 NREP NRIP3 NSD1 NSMCE2 NT5E NUDT14 NUDT16 NUMA1 OAF OARD1 OCRL OGA OPTN ORMDL3 OS9 OSBPL2 OSMR OSTC OSTM1 OTUD7B P3H1 P4HA2 PAG1 PAIP2 PAM PAN2 PANX1 PARD3 PARP6 PARP8 PBXIP1 PCED1A PCGF5 PCNT PCNX1 PCTP PCYOX1 PCYT2 PDAP1 PDCD4 PDCD6 PDGFB PDIA3 PDIA4 PDIA6 PDXDC1 PDZD8 PEBP1 PGPEP1 PHACTR2 PHF1 PHF20 PHF21A PHF23 PHTF1 PI4KB PIGS PIK3R3 PKP4 PLA2G4C PLAGL2 PLCD3 PLD3 PLEKHA8 PLEKHM2 PLOD1 PLPBP PLPP5 PLXNA1 PLXNB2 PLXND1 PNISR PNRC1 PNRC2 PODXL PODXL2 POFUT2 POLR2L POLR3GL PON2 PPA2 PPARA PPCS PPL PPP1R15A PPP1R18 PPP1R37 PPP2CA PPP2R5A PPP2R5C PPP3CB PRCP PRKACB PRKAR2A PRKCE PRNP PROS1 PRPF38A PRSS23 PSAP PSEN1 PTCH1 PTPRS PURB PXDC1 PXDN QPCTL RAB11FIP3 RAB11FIP5 RAB12 RAB13 RAB15 RAB1A RAB5A RABL6 RALB RALBP1 RAPGEF1 RAPGEF3 RARS2 RB1CC1 RBM15 RBM22 RC3H1 RCN1 RDH10 RDX RECK REEP5 REST RFLNB RFX5 RFX7 RGS3 RHOB RHOBTB3 RIC8A RICTOR RIPK1 RNF40 RNFT1 ROCK2 RPRD2 RRAGD RRAS RRBP1 RREB1 RSL24D1 RSPH3 SAMD4A SAR1B SAT2 SATB1 SCARA3 SCFD1 SDC3 SDC4 SDF4 SEC13 SEC23IP SEC24A SECISBP2 SELENOH SELENOM SEMA3C SENP5 SEPHS2 SERP1 SERPINE2 SERPINH1 SERTAD1 SERTAD2 SESN2 SETD3 SETD7 SEZ6L2 SF3B1 SFXN3 SGPL1 SH3D19 SH3TC2 SHC1 SIRPA SKA2 SKI SKIL SLC16A6 SLC17A5 SLC25A29 SLC2A13 SLC2A3 SLC2A4RG SLC30A9 SLC33A1 SLC35A5 SLC35B3 SLC35C1 SLC35D2 SLC35E2B SLC35F6 SLC39A7 SLC7A11 SLC9A1 SLC9D1 SLFN5 SLIT3 SMARCA2 SMIM14 SMIM19 SMIM20 SMURF1 SNAPC1 SNX6 SNX8 SORL1 SOX12 SPAG7 SPARC SPATA20 SPATS2 SPTY2D1 SRP14 SRPK2 SRPRA SRSF4 SSH2 SSR4 ST3GAL5 STEAP3 STK16 STK35 STK38 STK40 STX12 STX3 STX6 STXBP5 STYXL1 SUCO SYAP1 SYDE1 SYNE1 SYNJ1 SYNJ2BP SYNM SYNPO SYTL2 TAB3 TADA3 TAF1 TAF11 TASOR TBC1D2 TBC1D20 TCAIM TCTA TCTN1 TCTN3 TDRD9 TECPR1 TENT2 TES TET3 TGFB2 TGFBI TGIF1 TIMP2 TLK1 TM2D2 TM9SF2 TMBIM6 TMCO1 TMED10 TMED2 TMED4 TMED9 TMEM116 TMEM129 TMEM219 TMEM59 TNFRSF10D TNIK TNRC6A TNRC6B TNS2 TNS3 TNXB TOB1 TOM1L2 TP53INP1 TPCN1 TPM1 TPM2 TPRG1L TRAPPC14 TRAPPC3 TRAPPC6A TRIB3 TRIM38 TRIM8 TRIP11 TSC1 TSPAN3 TSPAN4 TSPAN6 TSPYL2 TTC3 TUBA4A TUFT1 TULP3 TVP23B U2SURP UBAC2 UBE2Q2 UBE3B UBFD1 UBN1 UBTD1 UFL1 UFM1 UGP2 UNC93B1 UPF3A USP28 USP32 USP33 USP40 UTP3 UTRN VAMP7 VDR VEGFA VLDLR VPS26B VPS39 VPS53 VRK3 WARS1 WFS1 WWC3 YIPF3 YPEL2 YPEL5 YWHAE YWHAG ZBTB1 ZBTB10 ZBTB34 ZBTB40 ZBTB43 ZBTB5 ZBTB7B ZC3H11A ZC3H6 ZCCHC14 ZCRB1 ZDBF2 ZEB2 ZFAND2A ZFHX3 ZFTRAF1 ZFYVE1 ZFYVE19 ZKSCAN1 ZKSCAN5 ZMAT3 ZMYM2 ZNF107 ZNF117 ZNF138 ZNF267 ZNF268 ZNF281 ZNF292 ZNF3 ZNF302 ZNF385A ZNF43 ZNF451 ZNF462 ZNF467 ZNF532 ZNF558 ZNF641 ZNF680 ZNF687 ZNF740 ZNF75D ZNF76 ZNF844 ZNF91 ZNF92 ZNFX1 ZNHIT1 ZSWIM4 ZZEF1
Column: supp_gad.303784.117_Supplemental_Table_S1_RNA-seq.xlsx-shH2AFV_Up_Genes-annotation
Caption: Supplemental Material

Paper: PMC5828395 (part 3 of 3)
